Paper: PMC13616251
Source: Rummagene, which extracts columns of genes from supplementary tables. Genes are given as human symbols even where the study used another organism, and not in the table's order.

Column: ADVS-9999-e77847-s001.docx-9-Gene_name
Genes (19): NFKB1 HSPA2 ACACA RRAS2 SGPL1 PPM1A MAP2K4 SDHB NDUFA8 SMPD1 GBA2 BAX TSC2 DYRK1A FASN RRAS SERPINB5 MAP2K3 STEAP3

Column: ADVS-9999-e77847-s001.docx-10-Target_protein
Genes (13): MUC2 TJP1 BAX GAPDH TLR4 PCNA BCL2 ACACA FASN FGFR4 NQO1 CYP7A1 HMOX1
